Source: Rummagene, which extracts columns of genes from supplementary tables. Genes are given as human symbols even where the study used another organism, and not in the table's order.

Genes (41): CCL3 CXCL16 CCL8 CXCL5 PF4 CCL16 CXCL12 CCL28 CCL24 CCL26 CCL13 CCL20 CXCL8 CCL17 CCL11 CXCL2 CCL22 CXCL6 CCL7 XCL1 CXCL9 CXCL14 CXCL3 PPBP CXCL13 CCL5 CCL27 CCL25 CCL23 CCL2 CCL18 CCL19 CCL4 CCL15 CCL21 CXCL11 CXCL10 CXCL1 CCL14 CCL1 CX3CL1
Column: v1.xml-Table_1-Systematic_Name

Genes (21): PF4 CCL28 CCL17 CCL2 CCL1 CCL14 CCL13 CCL7 XCL1 CCL27 CCL5 CXCL16 CXCL14 CCL21 CXCL13 CXCL5 CCL8 CX3CL1 CCL25 CXCL10 CXCL11
Column: v1.xml-Table_1-Common_synonym_2

Genes (15): CXCR6 CCR7 CCR6 CCR2 CX3CR1 CCR9 CCR3 CCR8 CXCR3 CXCR5 XCR1 CCR4 CCR1 CXCR2 CCR10
Column: v1.xml-Table_1-Receptor

Paper: PMC4114077
